Source: Rummagene, which extracts columns of genes from supplementary tables. Genes are given as human symbols even where the study used another organism, and not in the table's order.

Genes (6): CDKN2A, RPL39L, SNRPE, SSR1, TIA1, VARS1
Column: ijms-26-01017.nxml-Table_3-Unnamed_0

Genes (12): CDKN2A, CFI, EIF4E3, GSPT1, MEX3A, PPARGC1B, RPL39L, SMAD9, SNRPE, SSR1, TIA1, VARS1
Column: ijms-26-01017.nxml-Table_4-Unnamed_0

Genes (11): CDKN2A, EIF4E3, GSPT1, MEX3A, PPARGC1B, RPL39L, SMAD9, SNRPE, SSR1, TIA1, VARS1
Column: ijms-26-01017.nxml-Table_5-Symbol

Paper: PMC11817791
